Source: Rummagene, which extracts columns of genes from supplementary tables. Genes are given as human symbols even where the study used another organism, and not in the table's order.

Genes (240): ABCC1, ACO1, ACSF2, ACSL3, ACSL4, ACVR1B, AGPAT3, AIFM2, AKR1C1, AKR1C2, AKR1C3, ALB, ALOX12, ALOX12B, ALOX15, ALOX15B, ALOX5, ALOXE3, ANGPTL7, ANO6, ARRDC3, ASNS, ATF3, ATF4, ATG13, ATG16L1, ATG3, ATG4D, ATG5, ATG7, ATM, ATP5MC3, ATP6V1G2, AURKA, BACH1, BAP1, BECN1, BID, BMAL1, BNIP3, BRD4, CA9, CAPG, CARS1, CAV1, CBS, CD44, CDKN1A, CDKN2A, CDO1, CEBPG, CHAC1, CHMP5, CHMP6, CISD1, CISD2, CS, CXCL2, CYBB, DDIT3, DDIT4, DNAJB6, DPP4, DRD4, DRD5, DUOX1, DUOX2, DUSP1, EGFR, EGLN2, EIF2AK4, EIF2S1, ELAVL1, EMC2, ENPP2, EPAS1, FADS2, FANCD2, FBXW7, FH, FLT3, FTH1, FTL, FTMT, G6PD, GABARAPL1, GABARAPL2, GABPB1, GCH1, GCLC, GDF15, GLS2, GOT1, GPT2, GPX2, GPX4, HAMP, HAVCR1, HBA1, HELLS, HERPUD1, HIC1, HIF1A, HILPDA, HMGB1, HMOX1, HNF4A, HRAS, HSD17B11, HSF1, HSPA5, HSPB1, IDH1, IFNG, IL33, IL6, IREB2, ISCU, JDP2, JUN, KEAP1, KLHL24, KRAS, LAMP2, LONP1, LPCAT3, LPIN1, LURAP1L, MAFG, MAP1LC3A, MAP3K5, MAPK1, MAPK14, MAPK3, MAPK8, MAPK9, MIOX, MT1G, MT3, MTDH, MTOR, MUC1, MYB, NCF2, NCOA4, NF2, NFE2L2, NFS1, NGB, NNMT, NOS2, NOX1, NOX3, NOX4, NOX5, NQO1, NRAS, OTUB1, OXSR1, PANX1, PCK2, PEBP1, PGD, PHKG2, PIK3CA, PLIN2, PLIN4, PML, PRDX1, PRDX6, PRKAA1, PRKAA2, PROM2, PSAT1, PTGS2, RB1, RELA, RGS4, RIPK1, RPL8, RRM2, SAT1, SCD, SCP2, SELENOS, SESN2, SETD1B, SIRT1, SLC1A4, SLC1A5, SLC2A1, SLC2A12, SLC2A14, SLC2A3, SLC2A6, SLC2A8, SLC38A1, SLC3A2, SLC40A1, SLC7A11, SLC7A5, SNX4, SOCS1, SP1, SQSTM1, SRC, SRXN1, STAT3, STEAP3, STMN1, TF, TFAP2C, TFR2, TFRC, TGFBR1, TLR4, TMBIM4, TNFAIP3, TP53, TP63, TRIB3, TSC22D3, TUBE1, TXNIP, TXNRD1, UBC, ULK1, ULK2, VDAC2, VEGFA, VLDLR, WIPI1, WIPI2, XBP1, YWHAE, YY1AP1, ZEB1, ZFP36, ZFP69B, ZNF419
Column: Table_1.xlsx-Supplementary_Table_S1-Supplementary_Table_S1_259_ferroptosis-related_genes
Caption: (FPKM+1). The list of 259 ferroptosis-related genes (FRGs) from FerrDb (http://zhounan.org/ferrdb) is shown in **Supplementary Table S1**  Click here for additional data file

Paper: PMC9273977
